Source: Rummagene, which extracts columns of genes from supplementary tables. Genes are given as human symbols even where the study used another organism, and not in the table's order.

Genes (8): COL3A1, THBS1, CCND1, P4HB, GAPDH, COL1A1, HSPA5, XBP1
Column: peerj-11-15219-s001.docx-0-Gene_symbol
Caption: SYBR® Green Master Mix kit (Low Rox Plus; YEASEN, Shanghai, China). As shown in **Table S1**  Sequences of primers used for qRT-PCR analysis  Click here for additional data file

Genes (369): MTHFD2, PGAM2, ZFAND2A, ARSB, LSM11, MT-ND6, TM4SF1, RTBDN, CARS1, EGLN3, VSNL1, COL6A6, EIF4A1, CDCA7, OLFML3, LZTS1, COL16A1, HSPA6, SLC12A7, MYO10, MMP1, FBXO2, IL17RD, CALR, CCDC88B, RNF152, ADGRL3, FGFR2, FILIP1L, CREB5, TGFB3, EYA4, HEY1, MYB, NELL2, ETS1, ARHGAP9, IL4R, TRIB3, COXFA4L2, SLC8A1, FRY, ZNF714, P2RX7, RDH10, FGF7, OPRM1, SLC25A6, WIPI1, FBLL1, HTRA1, LRRC61, ARSJ, GNB4, COL1A1, BOK, MTHFD1L, COL12A1, SDCBP2, DUSP6, GADD45G, CDC42EP1, AARS1, BMAL2, SFRP1, NIBAN1, SHMT2, PRKCA, CAVIN1, DNAJC3, COL27A1, LHFPL6, TMEM151A, IGFBP3, TLE2, KIAA1549L, S100A6, FLRT1, ITGBL1, PIF1, KAT2B, PHACTR2, CGNL1, TMEM50B, SYNJ2, USH1C, NEGR1, KRT18, EGR1, CFAP65, DDIT3, KIAA1614, BEST1, VAT1L, FANCA, MAOA, AK5, BHLHA15, MYL9, SMOC2, TXNIP, MYDGF, CEP57L1, SLC35F3, SCG5, HERPUD1, LTBP1, PTPRE, DGKG, SERPINH1, ITGA9, CEBPB, CABP7, RAB43, HSP90B1, SORBS2, ARHGAP6, LMO4, CDH15, SLC6A9, P4HB, SP110, EPHA6, TRIL, ABI3BP, PLCE1, ZNF169, PHPT1, PRKG1, LRRC8C, PDE4B, SLC3A2, MAPK10, NEUROG2, SPTBN5, PHETA2, RAD51AP1, PTX3, CDKN1C, ZNF117, CNTNAP4, CCDC13, TRIB2, VSTM2L, DAND5, WARS1, RD3, MGP, MT-ND4L, NRG3, CHGA, COL5A1, RELN, PRDM8, VIPR2, F12, GFRA2, CBX4, ARHGAP23, SHISA5, HES1, HAGHL, SLC18A1, ATF5, GALNT6, PDIA4, SYNE2, OLFML2B, ZGRF1, SYCE2, HMCN2, EMC9, MCM6, RTN4R, CHST8, FHIP1A, CAMK2D, DYRK1B, WNT6, POSTN, CPA4, UNC5D, PPIB, FIRRM, LRRC73, SLC7A5, CBLN4, ALDH1L2, FSTL4, CRELD2, FRRS1L, NRP1, SUSD2, ESPL1, CDK2AP2, B3GLCT, KCNQ3, BAMBI, SYVN1, ADAMTSL2, PYCR1, NTRK3, SPOCK1, KNTC1, DEPDC7, SGO1, AHNAK, COL1A2, ABTB2, ZBTB7C, SMC4, NPR1, GRIA4, SPACA6, LAYN, PHLDB2, KCNK1, C1QL3, CRYBG2, ETV5, STEAP3, PHLDA1, DNAJB11, GPNMB, TEX15, SPRY1, SLC1A4, COL6A3, FANCD2, APOE, SEMA3D, UBTD1, BNC2, CAP2, CCND1, MANF, ATAD5, LSP1, CANX, MPV17L2, FZD7, IGFBP4, EVA1A, TMTC2, CARD9, GREM1, TNFRSF11A, SARS1, GFRA3, DUOX2, DTL, CD44, FGFRL1, ZNF469, PHGDH, PDIA6, IFITM10, KRT80, FAT3, LAMA1, GREM2, NTRK1, PPFIBP1, FILIP1, SACK1G, THBS1, SEL1L3, ASNS, FUT9, FOXC1, TCF7L1, CCN1, GAS2L3, JSRP1, VASH2, ICAM3, TNNI3, A1BG, ADM2, PRPH, SYT9, ELFN1, PTPRR, ZNF566, SV2C, HYOU1, DET1, P4HA2, COL3A1, AKNA, GPC3, ATOH8, EMILIN2, AKR1C3, NME3, FOSB, HPSE2, KNL1, C1R, TMOD1, PPEF1, RIN1, FGFBP2, SPC25, SDF2L1, CHGB, SEMA3C, SLC35D3, ZNF677, PTPN14, FOLR1, HRH1, SPINT1, MATN2, PLAT, PEG10, ZNF521, ARRDC3, MXRA8, BRIP1, PDIA3, RRM2, KLHDC7B, HSPA5, E2F8, RAMP1, VCAN, LRRTM1, IGSF21, GDF15, CRELD1, AQP1, TGFB2, XBP1, MYSM1, ADAMTS5, SOX9, FOS, SYT5, TPBG, FREM1, COX18, RPUSD1, ADARB2, HES7, SGIP1, FAM162B, ID4, CIT, SCX, TNNT1, XRCC2, SSTR2, YARS1, SCO2, IGF2, TCF7L2, C11orf96, ARID5B, NEIL3, HEG1, RIMS3, HSPB7, PPFIBP2, MAP3K20, TNS3, MAOB, DNM3, CARD11
Column: peerj-11-15219-s004.xlsx-NTRK1_vs_NC_Sig_DEG-Unnamed_13
Caption: by NTRK1 overexpression (Fig. 1E), as shown by 193 upregulated and 226 downregulated genes (**Table S4**)  Information of DEGs (differently expressed genes) between NTRK1-OE and NC samples of SH-SY5Y cells  Click here for additional data file

Paper: PMC10105561
